Source: Rummagene, which extracts columns of genes from supplementary tables. Genes are given as human symbols even where the study used another organism, and not in the table's order.

Genes (44): JAG1, EGF, KDR, EFNB2, IGFBP5, EPHA10, FGFR2, EGFR, FGFR1, FGFR4, DLL4, DLL1, VEGFC, CCN1, TEK, NOTCH4, FGF18, JAG2, HGF, VEGFA, VEGFD, FGFR3, PGF, VEGFB, TIE1, PDGFRB, ANGPT1, IGFBP3, IGF1, KIT, IGFBP4, FLT1, IGF1R, PDGFRA, CCN2, ANGPT2, NOTCH1, NOTCH3, FLT4, KITLG, NOTCH2, MET, PDGFB, PDGFA
Column: cas0105-1334-sd1.docx-6-Gene
Caption: was performed with Taqman probe sets for mouse genes related to angiogenesis or EMT (**Table S1**)

Genes (23): CXCL8, FZD7, NFATC2, MMP14, PLAUR, BMP4, ITGB4, RGS5, FZD8, ITGB3, ITGA5, TIMP1, ACTA2, TIMP4, CXCR4, CXCL12, ENG, CSPG4, ITGAV, IL6, DES, CDH5, PECAM1
Column: cas0105-1334-sd1.docx-7-Gene
Caption: was performed with Taqman probe sets for mouse genes related to angiogenesis or EMT (**Table S1**)

Paper: PMC4462349
